Paper: PMC10852219
Gene lists read by software from the paper's tables and supplementary files (Rummagene). Names were converted to human gene symbols, whatever the organism studied; row order is not kept.

Column: pone.0297924.s004.xlsx-Perseus_Export-AHDS_vs_Control-Gene_Name
Genes (162): ALDOA MMP19 F10 IL1RAP LRG1 C1QB LUM FLT4 PDGFRB APOB C9 SERPINC1 F2 PLG FLNA AHSG CA1 QSOX1 CFH H2AC6 APOC4 PSMA6 CD5L LDHA SLC12A4 GC SERPINA1 FGG TUBB PSMA7 C4BPA CTSZ C6 CLU C3 FGB ACTB FGA BCHE APOD C5 FETUB RPLP1 TFRC PROS1 VCL PGAM1 AFM ALB HGFAC HSP90B1 PSMA2 CPN1 C8A APOC2 AMBP LTF KNG1 ENO1 ANGPTL3 APOE FGL1 C1S CDH5 C1R ITIH3 SERPINA5 F13A1 BTD SAA1 CFD SERPINA11 IGFALS GTF3C5 A1BG MGAM PRPF19 HABP2 ITIH4 KLKB1 TBCD PROC PON1 ACTN1 KRTDAP FCN2 F11 F9 CFB CFI APOC1 SERPINF2 HSP90AA1 GPLD1 HRG ITIH2 AGT ACTA1 C8B PSMB1 LCP1 OMD JCHAIN GSN A2M SELENOP VTN GP1BA PLTP PEPD CRP SERPINA4 APOC3 GAPDH MASP1 HBB VCAM1 AOC3 SERPINF1 SERPING1 C7 ECM1 NCAM1 VASN ATRN TLN1 SERPINA7 APOH F5 ABTB2 ZDHHC20 CP APOA4 ITIH1 ACTR3B AZGP1 HP FN1 MYH9 CPN2 C1QA C2 TKT APOA2 SERPIND1 CPB2 APOA1 SHBG PIGR ANK3 CLEC3B CHGA APOM SERPINA3 PKM ADIPOQ TGFBI TTR APBB1 C1QC PRDX2 F12
